Source: Rummagene, which extracts columns of genes from supplementary tables. Genes are given as human symbols even where the study used another organism, and not in the table's order.

Genes (10): C8A CARD9 CCL3 IFNA14 IRF1 KIR3DL1 NCAM1 PPARG SUSD4 TLR3
Column: Data_Sheet_1.xlsx-S6-Unnamed_542
Caption: = 125 and GSE57495 (n = 63), were utilized as the external validation cohorts (**Supplementary Table S1**)  Click here for additional data file

Genes (10): C8B CCL19 IFNA16 IRF3 KIR3DL2 NCF2 P4HTM RNF31 SFPQ TLR4
Column: Data_Sheet_1.xlsx-S6-Unnamed_543
Caption: = 125 and GSE57495 (n = 63), were utilized as the external validation cohorts (**Supplementary Table S1**)  Click here for additional data file

Genes (10): ACTG1 C8G IFNA17 IRF4 KIT MED1 NFKB1 NFKBIZ RIF1 SDCBP
Column: Data_Sheet_1.xlsx-S6-Unnamed_544
Caption: = 125 and GSE57495 (n = 63), were utilized as the external validation cohorts (**Supplementary Table S1**)  Click here for additional data file

Genes (10): APPL2 C9 IFNA21 IRF7 KLRB1 NFKBIA SELL SFTPD TET2 TLR5
Column: Data_Sheet_1.xlsx-S6-Unnamed_545
Caption: = 125 and GSE57495 (n = 63), were utilized as the external validation cohorts (**Supplementary Table S1**)  Click here for additional data file

Genes (11): GON4L IFNAR2 ITGA2 KLRC1 NFKBIL1 PSPC1 RAPGEF1 TMBIM1 TSPAN6 UNG WIPF3
Column: Data_Sheet_1.xlsx-S6-Unnamed_546
Caption: = 125 and GSE57495 (n = 63), were utilized as the external validation cohorts (**Supplementary Table S1**)  Click here for additional data file

Genes (10): CLEC7A IFNB1 ITGA2B KLRD1 LGR4 NONO SEMA4A SNRK TNFAIP3 WAS
Column: Data_Sheet_1.xlsx-S6-Unnamed_547
Caption: = 125 and GSE57495 (n = 63), were utilized as the external validation cohorts (**Supplementary Table S1**)  Click here for additional data file

Genes (10): ARG1 DDX60 HSP90B1 IFNG ITGA4 LAT2 NCAPG2 NFKBIZ NOS2 SKP1
Column: Data_Sheet_1.xlsx-S6-Unnamed_548
Caption: = 125 and GSE57495 (n = 63), were utilized as the external validation cohorts (**Supplementary Table S1**)  Click here for additional data file

Genes (10): ARG2 ARHGAP9 IFNW1 ITGAM NRAS NSD2 PRKACA SLC25A38 TRAF3 WNK1
Column: Data_Sheet_1.xlsx-S6-Unnamed_549
Caption: = 125 and GSE57495 (n = 63), were utilized as the external validation cohorts (**Supplementary Table S1**)  Click here for additional data file

Genes (9): IGF2R ITGB2 KRAS MMP25 NPLOC4 SFTPA1 TESC TRAF6 ZAP70
Column: Data_Sheet_1.xlsx-S6-Unnamed_550
Caption: = 125 and GSE57495 (n = 63), were utilized as the external validation cohorts (**Supplementary Table S1**)  Click here for additional data file

Genes (9): BMX C3AR1 HERC6 ITK KRT1 OAS2 PRKACB SLAMF1 ZP3
Column: Data_Sheet_1.xlsx-S6-Unnamed_551
Caption: = 125 and GSE57495 (n = 63), were utilized as the external validation cohorts (**Supplementary Table S1**)  Click here for additional data file

Genes (9): FZD5 ITPKB MUC5B OAS3 PPP2R3C PRKACG SLC2A3 SRC THEMIS
Column: Data_Sheet_1.xlsx-S6-Unnamed_552
Caption: = 125 and GSE57495 (n = 63), were utilized as the external validation cohorts (**Supplementary Table S1**)  Click here for additional data file

Genes (9): BRAF C5AR1 CLEC12B DEFB107B JAK3 LILRA6 POLR3B PRMT6 SLC2A5
Column: Data_Sheet_1.xlsx-S6-Unnamed_553
Caption: = 125 and GSE57495 (n = 63), were utilized as the external validation cohorts (**Supplementary Table S1**)  Click here for additional data file

Genes (8): DEFB104B INAVA JUN RIF1 SFTPA2 SLC11A1 STK11 TFEB
Column: Data_Sheet_1.xlsx-S6-Unnamed_554
Caption: = 125 and GSE57495 (n = 63), were utilized as the external validation cohorts (**Supplementary Table S1**)  Click here for additional data file

Genes (8): FBXW7 KARS1 LAG3 PRKCB SLPI SYK TXK ULBP3
Column: Data_Sheet_1.xlsx-S6-Unnamed_555
Caption: = 125 and GSE57495 (n = 63), were utilized as the external validation cohorts (**Supplementary Table S1**)  Click here for additional data file

Genes (9): DEFB106B LAIR1 MAP3K7 MIA3 PPP3CB PRKCD SNAP25 TYRO3 VTCN1
Column: Data_Sheet_1.xlsx-S6-Unnamed_556
Caption: = 125 and GSE57495 (n = 63), were utilized as the external validation cohorts (**Supplementary Table S1**)  Click here for additional data file

Genes (9): ACOD1 AGPAT5 BTK BTNL8 DEFB105B LAIR2 PRKCE SPN USP17L2
Column: Data_Sheet_1.xlsx-S6-Unnamed_557
Caption: = 125 and GSE57495 (n = 63), were utilized as the external validation cohorts (**Supplementary Table S1**)  Click here for additional data file

Genes (9): ATAD5 BTN1A1 KCNN4 LAMP1 PAG1 PRDX1 SPTAN1 TMEM176A UBA52
Column: Data_Sheet_1.xlsx-S6-Unnamed_558
Caption: = 125 and GSE57495 (n = 63), were utilized as the external validation cohorts (**Supplementary Table S1**)  Click here for additional data file

Genes (9): BPI H4C15 KIR2DL4 LBP PAK1 PRKCH TEC UBB ZC3H12A
Column: Data_Sheet_1.xlsx-S6-Unnamed_559
Caption: = 125 and GSE57495 (n = 63), were utilized as the external validation cohorts (**Supplementary Table S1**)  Click here for additional data file

Genes (10): APP ARG1 BATF3 BRK1 LCK PAK2 SRP14 THY1 UBC ULBP2
Column: Data_Sheet_1.xlsx-S6-Unnamed_560
Caption: = 125 and GSE57495 (n = 63), were utilized as the external validation cohorts (**Supplementary Table S1**)  Click here for additional data file

Genes (9): C1QBP KRAS LCP2 PAK3 PRKCQ SMPD3 STAT3 UBE2D1 ULBP1
Column: Data_Sheet_1.xlsx-S6-Unnamed_561
Caption: = 125 and GSE57495 (n = 63), were utilized as the external validation cohorts (**Supplementary Table S1**)  Click here for additional data file

Genes (11): APRT CLEC4A DHTKD1 KRT1 MUC21 PRKCZ PRR7 STAT6 TLR1 TMEM176B UBE2D2
Column: Data_Sheet_1.xlsx-S6-Unnamed_562
Caption: = 125 and GSE57495 (n = 63), were utilized as the external validation cohorts (**Supplementary Table S1**)  Click here for additional data file

Genes (11): GRN LEP NDFIP1 PCBP2 PRKDC RAET1G RHOA SOX6 STK10 TLR2 UBE2D3
Column: Data_Sheet_1.xlsx-S6-Unnamed_563
Caption: = 125 and GSE57495 (n = 63), were utilized as the external validation cohorts (**Supplementary Table S1**)  Click here for additional data file

Genes (11): CAMK4 DOCK10 ERBIN IRAK4 LGALS3 RGCC SLCO4C1 STX4 THEMIS TLR3 UBE2N
Column: Data_Sheet_1.xlsx-S6-Unnamed_564
Caption: = 125 and GSE57495 (n = 63), were utilized as the external validation cohorts (**Supplementary Table S1**)  Click here for additional data file

Genes (10): ABR CHD7 HERC5 LGALS9 MAPK1 STXBP1 TICAM2 TLR4 UBE2V1 UNC93B1
Column: Data_Sheet_1.xlsx-S6-Unnamed_565
Caption: = 125 and GSE57495 (n = 63), were utilized as the external validation cohorts (**Supplementary Table S1**)  Click here for additional data file

Genes (10): ACTG1 BLOC1S3 C1RL EOMES LIMK1 LYAR MAPK3 PHPT1 STXBP2 UFD1
Column: Data_Sheet_1.xlsx-S6-Unnamed_566
Caption: = 125 and GSE57495 (n = 63), were utilized as the external validation cohorts (**Supplementary Table S1**)  Click here for additional data file

Genes (10): DROSHA FCRL4 LAG3 LTA MAP2K6 PRKCA SERPING1 STXBP3 TLR7 VAV1
Column: Data_Sheet_1.xlsx-S6-Unnamed_567
Caption: = 125 and GSE57495 (n = 63), were utilized as the external validation cohorts (**Supplementary Table S1**)  Click here for additional data file

Genes (10): BST1 ECSIT JAM3 LAMP1 LTF PRKCB PRNP PYCARD TLR5 VAV2
Column: Data_Sheet_1.xlsx-S6-Unnamed_568
Caption: = 125 and GSE57495 (n = 63), were utilized as the external validation cohorts (**Supplementary Table S1**)  Click here for additional data file

Genes (11): BPIFA1 BTNL2 EZR FCAMR IGL LBP LYN PCID2 SUPT6H TBK1 TSPAN6
Column: Data_Sheet_1.xlsx-S6-Unnamed_569
Caption: = 125 and GSE57495 (n = 63), were utilized as the external validation cohorts (**Supplementary Table S1**)  Click here for additional data file

Genes (11): AXL C1QA CLEC2D CRTAM IGLL1 LCK SH2D1A STX7 SURF4 TLR8 WAS
Column: Data_Sheet_1.xlsx-S6-Unnamed_570
Caption: = 125 and GSE57495 (n = 63), were utilized as the external validation cohorts (**Supplementary Table S1**)  Click here for additional data file

Genes (10): BST2 CD274 IL1B ITFG2 LCP2 PROS1 SCARA3 SLA2 TNFAIP3 WIPF1
Column: Data_Sheet_1.xlsx-S6-Unnamed_571
Caption: = 125 and GSE57495 (n = 63), were utilized as the external validation cohorts (**Supplementary Table S1**)  Click here for additional data file

Genes (10): C1QB GSN IL1R1 IP6K2 LAT2 LGMN LOXL3 MUC21 PKN1 VAMP2
Column: Data_Sheet_1.xlsx-S6-Unnamed_572
Caption: = 125 and GSE57495 (n = 63), were utilized as the external validation cohorts (**Supplementary Table S1**)  Click here for additional data file

Genes (10): C1QC CRACR2A EVL IL2 LEP MASP1 MSH6 PRKCQ VAMP7 YES1
Column: Data_Sheet_1.xlsx-S6-Unnamed_573
Caption: = 125 and GSE57495 (n = 63), were utilized as the external validation cohorts (**Supplementary Table S1**)  Click here for additional data file

Genes (10): C1R IL23A IL2RA KLK7 LGALS1 NFKBID PRKCZ SENP1 SYK ZAP70
Column: Data_Sheet_1.xlsx-S6-Unnamed_574
Caption: = 125 and GSE57495 (n = 63), were utilized as the external validation cohorts (**Supplementary Table S1**)  Click here for additional data file

Genes (10): C1S CACNA1F HAVCR2 ICOS IL4 KMT2E LGALS3 NUB1 PSEN1 TCN1
Column: Data_Sheet_1.xlsx-S6-Unnamed_575
Caption: = 125 and GSE57495 (n = 63), were utilized as the external validation cohorts (**Supplementary Table S1**)  Click here for additional data file

Genes (10): BTK C2 CACNB3 CNOT7 IL4R LGALS9 MUC13 ORAI1 PDPK1 PRKDC
Column: Data_Sheet_1.xlsx-S6-Unnamed_576
Caption: = 125 and GSE57495 (n = 63), were utilized as the external validation cohorts (**Supplementary Table S1**)  Click here for additional data file

Genes (10): B2M C3 DYNLT1 GPR171 IL5 LIF MAPK1 MAPKAPK3 POLR3K SKAP1
Column: Data_Sheet_1.xlsx-S6-Unnamed_577
Caption: = 125 and GSE57495 (n = 63), were utilized as the external validation cohorts (**Supplementary Table S1**)  Click here for additional data file

Genes (10): HSP90B1 IL6 LIMK1 MAPK3 MSRB1 PSMA1 PVRIG TFRC TNFSF13 UBQLN1
Column: Data_Sheet_1.xlsx-S6-Unnamed_578
Caption: = 125 and GSE57495 (n = 63), were utilized as the external validation cohorts (**Supplementary Table S1**)  Click here for additional data file

Genes (11): BARX1 CD244 DHX58 IL7R MYO18A PILRB PSMA2 SMAD3 TGFB1 TNFRSF14 TRAF3
Column: Data_Sheet_1.xlsx-S6-Unnamed_579
Caption: = 125 and GSE57495 (n = 63), were utilized as the external validation cohorts (**Supplementary Table S1**)  Click here for additional data file

Genes (11): ARRB2 CXCR1 ERAP1 IFNK LTA MAP2K1 PILRA RIPK2 TIMP2 TNIP2 TRAF6
Column: Data_Sheet_1.xlsx-S6-Unnamed_580
Caption: = 125 and GSE57495 (n = 63), were utilized as the external validation cohorts (**Supplementary Table S1**)  Click here for additional data file

Genes (11): ARNT BAG6 C3AR1 CFP CXCR2 EIF2AK2 FADD NOP53 PSMA3 SMAD7 TLR2
Column: Data_Sheet_1.xlsx-S6-Unnamed_581
Caption: = 125 and GSE57495 (n = 63), were utilized as the external validation cohorts (**Supplementary Table S1**)  Click here for additional data file

Genes (11): C4A IL10 LTF MBL2 NLRX1 PRKX PSMA4 SERPINB9 TBX21 TLR4 TNFRSF11A
Column: Data_Sheet_1.xlsx-S6-Unnamed_582
Caption: = 125 and GSE57495 (n = 63), were utilized as the external validation cohorts (**Supplementary Table S1**)  Click here for additional data file

Genes (11): ANXA1 C4B CD46 CTNNBL1 IL10RB IL18RAP LYN PIK3C3 PSMA5 TNFAIP6 VTCN1
Column: Data_Sheet_1.xlsx-S6-Unnamed_583
Caption: = 125 and GSE57495 (n = 63), were utilized as the external validation cohorts (**Supplementary Table S1**)  Click here for additional data file

Genes (11): BTNL8 C4BPA H3-3A IL12A IL18R1 LRRC8A MEF2C PIK3CD PSMA6 SH2D1A TNFRSF1B
Column: Data_Sheet_1.xlsx-S6-Unnamed_584
Caption: = 125 and GSE57495 (n = 63), were utilized as the external validation cohorts (**Supplementary Table S1**)  Click here for additional data file

Genes (10): C4BPB CD84 H3-3B IL12B MAP3K1 METTL3 PIK3CG PSMA7 TNIP3 TP53BP1
Column: Data_Sheet_1.xlsx-S6-Unnamed_585
Caption: = 125 and GSE57495 (n = 63), were utilized as the external validation cohorts (**Supplementary Table S1**)  Click here for additional data file

Genes (10): BCL10 C3 C5 CALM1 CD99 HCK IL12RB1 PLA2G1B PRTN3 PSMB1
Column: Data_Sheet_1.xlsx-S6-Unnamed_586
Caption: = 125 and GSE57495 (n = 63), were utilized as the external validation cohorts (**Supplementary Table S1**)  Click here for additional data file

Genes (10): C3AR1 CYP26B1 HCLS1 IL13 MICB MUC5B NR4A3 PLCG2 PSMB2 SIGLEC10
Column: Data_Sheet_1.xlsx-S6-Unnamed_587
Caption: = 125 and GSE57495 (n = 63), were utilized as the external validation cohorts (**Supplementary Table S1**)  Click here for additional data file

Genes (10): C5AR1 HDAC1 IL13RA2 KLHL6 MIF PLSCR1 PSEN1 PSMB3 TRPM2 ZC3H12A
Column: Data_Sheet_1.xlsx-S6-Unnamed_588
Caption: = 125 and GSE57495 (n = 63), were utilized as the external validation cohorts (**Supplementary Table S1**)  Click here for additional data file

Genes (10): ALPK1 B2M C6 IL15 MLH1 NCKAP1L PML PSMB4 TNFSF18 TSC1
Column: Data_Sheet_1.xlsx-S6-Unnamed_589
Caption: = 125 and GSE57495 (n = 63), were utilized as the external validation cohorts (**Supplementary Table S1**)  Click here for additional data file

Genes (10): CD276 CFH IL18 MMP12 PSMA1 PSMB5 RNF8 SFTPA2 TRIM34 TTR
Column: Data_Sheet_1.xlsx-S6-Unnamed_590
Caption: = 125 and GSE57495 (n = 63), were utilized as the external validation cohorts (**Supplementary Table S1**)  Click here for additional data file

Genes (10): C5AR1 COLEC12 HFE IL33 ILF2 MNDA PSMA2 PSMB6 TLR9 TXK
Column: Data_Sheet_1.xlsx-S6-Unnamed_591
Caption: = 125 and GSE57495 (n = 63), were utilized as the external validation cohorts (**Supplementary Table S1**)  Click here for additional data file

Genes (10): C7 CD1A CFHR1 DEFA1B DUSP22 H2BC12L IFNK ILF3 MOG UNC93B1
Column: Data_Sheet_1.xlsx-S6-Unnamed_592
Caption: = 125 and GSE57495 (n = 63), were utilized as the external validation cohorts (**Supplementary Table S1**)  Click here for additional data file

Genes (10): CD1B CD200 CFHR2 IMPDH1 PSMB7 SLAMF8 TLR10 TNFSF4 TREM2 TYRO3
Column: Data_Sheet_1.xlsx-S6-Unnamed_593
Caption: = 125 and GSE57495 (n = 63), were utilized as the external validation cohorts (**Supplementary Table S1**)  Click here for additional data file

Genes (10): ACOD1 ADGRE2 CCR2 CD1C EIF2AK4 IMPDH2 ITCH PSMA3 PSMB8 TREM1
Column: Data_Sheet_1.xlsx-S6-Unnamed_594
Caption: = 125 and GSE57495 (n = 63), were utilized as the external validation cohorts (**Supplementary Table S1**)  Click here for additional data file

Genes (10): C8A CD1D CD209 CXCL10 MSH2 PLA2G6 PSMA4 PSMB9 TOLLIP TYROBP
Column: Data_Sheet_1.xlsx-S6-Unnamed_595
Caption: = 125 and GSE57495 (n = 63), were utilized as the external validation cohorts (**Supplementary Table S1**)  Click here for additional data file

Genes (10): CASP8 CD1E INS MUC1 PARP14 PIK3R4 PSMA5 PSMB10 UBA52 UNG
Column: Data_Sheet_1.xlsx-S6-Unnamed_596
Caption: = 125 and GSE57495 (n = 63), were utilized as the external validation cohorts (**Supplementary Table S1**)  Click here for additional data file

Genes (10): CD3D HIF1A INPP5D MUC2 PPARG PRAM1 PSMA6 PSMC1 UBB VCL
Column: Data_Sheet_1.xlsx-S6-Unnamed_597
Caption: = 125 and GSE57495 (n = 63), were utilized as the external validation cohorts (**Supplementary Table S1**)  Click here for additional data file

Genes (10): IRF1 MED1 MUC3A PSMA7 PSMC2 RSAD2 SLA2 UBC UBE2K VCP
Column: Data_Sheet_1.xlsx-S6-Unnamed_598
Caption: = 125 and GSE57495 (n = 63), were utilized as the external validation cohorts (**Supplementary Table S1**)  Click here for additional data file

Genes (11): ARRB2 C8B CARD11 EXO1 IRF2 LAT2 MUC4 OTUD4 PSMB1 PSMC3 STOML2
Column: Data_Sheet_1.xlsx-S6-Unnamed_599
Caption: = 125 and GSE57495 (n = 63), were utilized as the external validation cohorts (**Supplementary Table S1**)  Click here for additional data file

Genes (11): CD3E CUL1 HK1 IRF3 MBL2 MUC5AC NSD2 PSMC4 TCIM UBE2D1 XAF1
Column: Data_Sheet_1.xlsx-S6-Unnamed_600
Caption: = 125 and GSE57495 (n = 63), were utilized as the external validation cohorts (**Supplementary Table S1**)  Click here for additional data file

Genes (11): ANKHD1 CD3G CD46 HLA-A IRF4 MUC6 NFKBID PSMB2 PSMC5 UBE2D2 XBP1
Column: Data_Sheet_1.xlsx-S6-Unnamed_601
Caption: = 125 and GSE57495 (n = 63), were utilized as the external validation cohorts (**Supplementary Table S1**)  Click here for additional data file

Genes (11): HAVCR2 HLA-B IL33R IRF5 MEF2C MUC7 PSMB3 PSMC6 RNF125 UBE2D3 XRCC5
Column: Data_Sheet_1.xlsx-S6-Unnamed_602
Caption: = 125 and GSE57495 (n = 63), were utilized as the external validation cohorts (**Supplementary Table S1**)  Click here for additional data file

Genes (11): C8G CD247 HLA-C IKBKG IRF7 MAP3K1 MYB PSMB4 PSMD1 RAB7A SUSD4
Column: Data_Sheet_1.xlsx-S6-Unnamed_603
Caption: = 125 and GSE57495 (n = 63), were utilized as the external validation cohorts (**Supplementary Table S1**)  Click here for additional data file

Genes (11): AKIRIN2 C1orf35 CD4 HLA-DMB ISG20 KITLG MYD88 PSMB5 PSMD2 TRIM5 UBE2N
Column: Data_Sheet_1.xlsx-S6-Unnamed_604
Caption: = 125 and GSE57495 (n = 63), were utilized as the external validation cohorts (**Supplementary Table S1**)  Click here for additional data file

Genes (11): CD6 GSDMD HLA-DOA ITGAL MICB MYH2 PSMB6 PSMD3 TRIM68 UBE2V1 ZCCHC3
Column: Data_Sheet_1.xlsx-S6-Unnamed_605
Caption: = 125 and GSE57495 (n = 63), were utilized as the external validation cohorts (**Supplementary Table S1**)  Click here for additional data file

Genes (11): APPL2 C9 CAV1 CD7 HLA-DOB ITGAM LPCAT1 MIF MYO1C PSMB7 PSMD4
Column: Data_Sheet_1.xlsx-S6-Unnamed_606
Caption: = 125 and GSE57495 (n = 63), were utilized as the external validation cohorts (**Supplementary Table S1**)  Click here for additional data file

Genes (11): ATP8B4 GCNT3 HLA-DPA1 ITGAV MLH1 MYO10 PSMB8 PSMD5 RUNX1 TRIM62 UFD1
Column: Data_Sheet_1.xlsx-S6-Unnamed_607
Caption: = 125 and GSE57495 (n = 63), were utilized as the external validation cohorts (**Supplementary Table S1**)  Click here for additional data file

Genes (11): ATAD5 CD8A FAM20C HLA-DPB1 ITGAX MMP8 NCK1 PGLYRP4 PSPC1 SKAP1 VAV1
Column: Data_Sheet_1.xlsx-S6-Unnamed_608
Caption: = 125 and GSE57495 (n = 63), were utilized as the external validation cohorts (**Supplementary Table S1**)  Click here for additional data file

Genes (11): CBFB CD177 CD8B DOK3 HLA-DQA1 ITGB2 MMP12 NFATC1 PSMB9 SHFL VAV2
Column: Data_Sheet_1.xlsx-S6-Unnamed_609
Caption: = 125 and GSE57495 (n = 63), were utilized as the external validation cohorts (**Supplementary Table S1**)  Click here for additional data file

Genes (11): CD8B2 DSN1 EZR HLA-DQA2 JAK3 LGR4 MARCO MMP14 NFATC2 PSMB10 PSMD7
Column: Data_Sheet_1.xlsx-S6-Unnamed_610
Caption: = 125 and GSE57495 (n = 63), were utilized as the external validation cohorts (**Supplementary Table S1**)  Click here for additional data file

Genes (11): CD19 CTNNBIP1 HLA-DQB1 JUP MNDA NFATC3 NR4A3 PPP6C PSMD8 RIPK1 VTN
Column: Data_Sheet_1.xlsx-S6-Unnamed_611
Caption: = 125 and GSE57495 (n = 63), were utilized as the external validation cohorts (**Supplementary Table S1**)  Click here for additional data file

Genes (11): CD27 DDX60 HLA-DQB2 KARS1 MOG NFKB1 PSMC1 PTGES2 RIPK2 RTN4 WAS
Column: Data_Sheet_1.xlsx-S6-Unnamed_612
Caption: = 125 and GSE57495 (n = 63), were utilized as the external validation cohorts (**Supplementary Table S1**)  Click here for additional data file

Genes (11): CLEC6A FADD HLA-DRA KIF16B MPL NFKBIA PSMC2 PSMD9 TMEM179B WIPF1 ZC3H12A
Column: Data_Sheet_1.xlsx-S6-Unnamed_613
Caption: = 125 and GSE57495 (n = 63), were utilized as the external validation cohorts (**Supplementary Table S1**)  Click here for additional data file

Genes (11): CD28 CEP290 CIAPIN1 EIF2AK4 HLA-DRB1 LAT2 NFKBIL1 PSMD10 RAB20 RIOK3 TBC1D10C
Column: Data_Sheet_1.xlsx-S6-Unnamed_614
Caption: = 125 and GSE57495 (n = 63), were utilized as the external validation cohorts (**Supplementary Table S1**)  Click here for additional data file

Genes (11): CD80 EIF2B4 HLA-DRB3 KCNJ8 NLRP2 NONO PELI1 PLEKHO2 PSMC3 RHEX XRCC5
Column: Data_Sheet_1.xlsx-S6-Unnamed_615
Caption: = 125 and GSE57495 (n = 63), were utilized as the external validation cohorts (**Supplementary Table S1**)  Click here for additional data file

Genes (11): CD86 DNAJC5 EIF2B3 HLA-DRB4 MSH2 NPPA PRKACA PSMC4 PSMD11 USP17L2 YES1
Column: Data_Sheet_1.xlsx-S6-Unnamed_616
Caption: = 125 and GSE57495 (n = 63), were utilized as the external validation cohorts (**Supplementary Table S1**)  Click here for additional data file

Genes (11): EIF2B2 HLA-DRB5 IL27RA KIR2DL4 MUC1 NDFIP1 NPLOC4 NPY5R PSMD12 TWSG1 ZAP70
Column: Data_Sheet_1.xlsx-S6-Unnamed_617
Caption: = 125 and GSE57495 (n = 63), were utilized as the external validation cohorts (**Supplementary Table S1**)  Click here for additional data file

Genes (11): CACNA1F CD40 EIF2B5 HLA-E KIR3DL1 MUC2 NRAS PRKACB PSMC5 SLC39A10 TXNDC5
Column: Data_Sheet_1.xlsx-S6-Unnamed_618
Caption: = 125 and GSE57495 (n = 63), were utilized as the external validation cohorts (**Supplementary Table S1**)  Click here for additional data file

Genes (11): BCL10 CACNB3 CD40LG HLA-F KIT MUC3A P2RX7 PRKACG PSMC6 PSMD13 TSPAN14
Column: Data_Sheet_1.xlsx-S6-Unnamed_619
Caption: = 125 and GSE57495 (n = 63), were utilized as the external validation cohorts (**Supplementary Table S1**)  Click here for additional data file

Genes (11): CAMP CD48 HLA-G KLRC2 MAPKAPK3 MUC4 PAK1 POLR3B PSMD1 PSME1 RAB29
Column: Data_Sheet_1.xlsx-S6-Unnamed_620
Caption: = 125 and GSE57495 (n = 63), were utilized as the external validation cohorts (**Supplementary Table S1**)  Click here for additional data file

Genes (11): BTRC CAPN1 COLEC11 HFE KLRD1 MUC5AC PAK2 POLR3E PSMD2 PSME2 SOCS5
Column: Data_Sheet_1.xlsx-S6-Unnamed_621
Caption: = 125 and GSE57495 (n = 63), were utilized as the external validation cohorts (**Supplementary Table S1**)  Click here for additional data file

Genes (11): ARG1 CD74 EPX HLX INAVA MUC6 PAK3 PSMD3 PTAFR PVRIG WASL
Column: Data_Sheet_1.xlsx-S6-Unnamed_622
Caption: = 125 and GSE57495 (n = 63), were utilized as the external validation cohorts (**Supplementary Table S1**)  Click here for additional data file

Genes (10): AXL CD79A DHX58 DYSF HMGB1 KLHL6 KPNB1 MUC7 PAWR PSMD4
Column: Data_Sheet_1.xlsx-S6-Unnamed_623
Caption: = 125 and GSE57495 (n = 63), were utilized as the external validation cohorts (**Supplementary Table S1**)  Click here for additional data file

Genes (11): CD79B EOMES HMGB2 KRT1 MYB PAX5 PRKCD PSMD5 S100A14 TNIP2 TRIM15
Column: Data_Sheet_1.xlsx-S6-Unnamed_624
Caption: = 125 and GSE57495 (n = 63), were utilized as the external validation cohorts (**Supplementary Table S1**)  Click here for additional data file

Genes (10): BAG6 CD81 CRISPLD2 HMGB3 MYD88 PGLYRP1 PGLYRP4 PRKCE RHOA TRAT1
Column: Data_Sheet_1.xlsx-S6-Unnamed_625
Caption: = 125 and GSE57495 (n = 63), were utilized as the external validation cohorts (**Supplementary Table S1**)  Click here for additional data file

Genes (10): ATAD3B C6orf120 CD248 CLEC4A HMOX1 MYH2 NLRX1 OTULIN PRKD1 THOC1
Column: Data_Sheet_1.xlsx-S6-Unnamed_626
Caption: = 125 and GSE57495 (n = 63), were utilized as the external validation cohorts (**Supplementary Table S1**)  Click here for additional data file

Genes (9): CD3D CLEC2A FOXP3 HOXA5 MAGT1 MYO1C PRKDC PSMD7 VTCN1
Column: Data_Sheet_1.xlsx-S6-Unnamed_627
Caption: = 125 and GSE57495 (n = 63), were utilized as the external validation cohorts (**Supplementary Table S1**)  Click here for additional data file

Genes (10): BTNL8 CLEC12B ERBIN EXOSC3 HOXA7 MYO10 PRAM1 PSMD8 PTK2 RSAD2
Column: Data_Sheet_1.xlsx-S6-Unnamed_628
Caption: = 125 and GSE57495 (n = 63), were utilized as the external validation cohorts (**Supplementary Table S1**)  Click here for additional data file

Genes (10): CD3E HOXA9 HVCN1 MAP2K6 MAVS NCK1 NHLRC3 PSMD9 TNIP3 ZBTB7B
Column: Data_Sheet_1.xlsx-S6-Unnamed_629
Caption: = 125 and GSE57495 (n = 63), were utilized as the external validation cohorts (**Supplementary Table S1**)  Click here for additional data file

Genes (9): CD3G CYSTM1 EIF2AK2 HOXB8 IRAK4 NFATC2 NR4A3 PSMD10 WDFY1
Column: Data_Sheet_1.xlsx-S6-Unnamed_630
Caption: = 125 and GSE57495 (n = 63), were utilized as the external validation cohorts (**Supplementary Table S1**)  Click here for additional data file

Genes (10): APCS C1RL CD247 COL20A1 CRTAM FRMPD3 HRNR NFKB1 PSMD11 ZC3H12A
Column: Data_Sheet_1.xlsx-S6-Unnamed_631
Caption: = 125 and GSE57495 (n = 63), were utilized as the external validation cohorts (**Supplementary Table S1**)  Click here for additional data file

Genes (10): AIRE ALPK1 CD4 FLG2 GHDC IL36G NFKBIA PTPN2 TLR7 ZMIZ1
Column: Data_Sheet_1.xlsx-S6-Unnamed_632
Caption: = 125 and GSE57495 (n = 63), were utilized as the external validation cohorts (**Supplementary Table S1**)  Click here for additional data file

Genes (10): ADGRE3 CD276 HPX LAG3 LGMN NFKBIL1 PSMD12 PTPN6 RPS6KA5 TLR8
Column: Data_Sheet_1.xlsx-S6-Unnamed_633
Caption: = 125 and GSE57495 (n = 63), were utilized as the external validation cohorts (**Supplementary Table S1**)  Click here for additional data file

Genes (10): COLEC12 HRAS LAIR1 LOXL3 MASP1 MFHAS1 NONO PSMD13 SPG21 ZP4
Column: Data_Sheet_1.xlsx-S6-Unnamed_634
Caption: = 125 and GSE57495 (n = 63), were utilized as the external validation cohorts (**Supplementary Table S1**)  Click here for additional data file

Genes (10): BAD CAT CFHR5 HRG KLRF1 MAPKAPK2 MUC13 PNP PTPRC RHOG
Column: Data_Sheet_1.xlsx-S6-Unnamed_635
Caption: = 125 and GSE57495 (n = 63), were utilized as the external validation cohorts (**Supplementary Table S1**)  Click here for additional data file

Genes (10): B2M CRACR2A LAMP1 NPPA PDE4B PRMT1 PSME1 PTPRJ TIFA UNC93B1
Column: Data_Sheet_1.xlsx-S6-Unnamed_636
Caption: = 125 and GSE57495 (n = 63), were utilized as the external validation cohorts (**Supplementary Table S1**)  Click here for additional data file

Genes (10): BPIFB1 HES1 LAMP2 NFKBID NRAS PSMA1 PSME2 PTPRS SCARA3 TLR10
Column: Data_Sheet_1.xlsx-S6-Unnamed_637
Caption: = 125 and GSE57495 (n = 63), were utilized as the external validation cohorts (**Supplementary Table S1**)  Click here for additional data file

Genes (10): BAX BIRC2 CD14 HAVCR2 ITCH LBP PDE4D ROR2 TTC7A ZC3HAV1
Column: Data_Sheet_1.xlsx-S6-Unnamed_638
Caption: = 125 and GSE57495 (n = 63), were utilized as the external validation cohorts (**Supplementary Table S1**)  Click here for additional data file

Genes (10): BIRC3 CD19 KCNAB2 LCN2 NCKIPSD P2RX4 PLA2G6 PSMA2 PTGER4 PVR
Column: Data_Sheet_1.xlsx-S6-Unnamed_639
Caption: = 125 and GSE57495 (n = 63), were utilized as the external validation cohorts (**Supplementary Table S1**)  Click here for additional data file

Genes (10): AICDA CASP8 CD22 DEGS1 HSPA1A IFNK IL23A LCP1 NECTIN2 P2RX7
Column: Data_Sheet_1.xlsx-S6-Unnamed_640
Caption: = 125 and GSE57495 (n = 63), were utilized as the external validation cohorts (**Supplementary Table S1**)  Click here for additional data file

Genes (10): CLEC6A CYRIB HSPA1B LEP NLRC4 PDXK PRAM1 PREX1 SERPINE1 SLAMF8
Column: Data_Sheet_1.xlsx-S6-Unnamed_641
Caption: = 125 and GSE57495 (n = 63), were utilized as the external validation cohorts (**Supplementary Table S1**)  Click here for additional data file

Genes (10): CACTIN CD28 CDK13 ENPP3 LFNG PAK1 PSMA3 SLA2 XIAP ZFAT
Column: Data_Sheet_1.xlsx-S6-Unnamed_642
Caption: = 125 and GSE57495 (n = 63), were utilized as the external validation cohorts (**Supplementary Table S1**)  Click here for additional data file

Genes (10): CARD11 GRAP2 HSPA9 IL20 LGALS1 PDPK1 PSMA4 RAC1 RNASET2 SH3RF1
Column: Data_Sheet_1.xlsx-S6-Unnamed_643
Caption: = 125 and GSE57495 (n = 63), were utilized as the external validation cohorts (**Supplementary Table S1**)  Click here for additional data file

Genes (10): CUL1 GPRC5B HSP90AA1 LAMTOR3 LGALS3 MUC16 PAK2 PSMA5 RAF1 TNRC6C
Column: Data_Sheet_1.xlsx-S6-Unnamed_644
Caption: = 125 and GSE57495 (n = 63), were utilized as the external validation cohorts (**Supplementary Table S1**)  Click here for additional data file

Genes (10): DYNLL1 ERAP1 HSP90AB1 LGALS9 LPXN NFKBID PAK3 PSMA6 PTPN2 RAP1A
Column: Data_Sheet_1.xlsx-S6-Unnamed_645
Caption: = 125 and GSE57495 (n = 63), were utilized as the external validation cohorts (**Supplementary Table S1**)  Click here for additional data file

Genes (10): CBL CD33 CFP HAVCR2 HSPD1 IL21 LIG4 PAWR PSMA7 PTPN6
Column: Data_Sheet_1.xlsx-S6-Unnamed_646
Caption: = 125 and GSE57495 (n = 63), were utilized as the external validation cohorts (**Supplementary Table S1**)  Click here for additional data file

Genes (10): BAK1 H3C15 IKBKG LIMK1 PAX5 PGC PSMB1 RARA THEMIS2 VAMP8
Column: Data_Sheet_1.xlsx-S6-Unnamed_647
Caption: = 125 and GSE57495 (n = 63), were utilized as the external validation cohorts (**Supplementary Table S1**)  Click here for additional data file

Paper: PMC7545319 (part 7 of 10)
